Paper: PMC6350303
Gene lists read by software from the paper's tables and supplementary files (Rummagene). Names were converted to human gene symbols, whatever the organism studied; row order is not kept.

Column: 13046_2019_1031_MOESM1_ESM.docx-1-Primer_sequences_5_3
Caption: Assays were performed as described previously [2**1**]  Materials and Methods (DOCX 22 kb)
Genes (6): AXIN2 CCND1 GAPDH HDAC7 MMP7 ZNF326
